Source: Rummagene, which extracts columns of genes from supplementary tables. Genes are given as human symbols even where the study used another organism, and not in the table's order.

Genes (5): B3GAT1 CD2 CD7 FAS SELL
Column: Data_Sheet_1.docx-0-APC
Caption: and acquisition strategy in all patients presenting with persistent unexplained HE in our center (**Supplementary Table 1**)  Click here for additional data file

Paper: PMC7432433
